Paper: PMC11550311
Gene lists read by software from the paper's tables and supplementary files (Rummagene). Names were converted to human gene symbols, whatever the organism studied; row order is not kept.

Column: 18_2024_5479_MOESM1_ESM.pdf-614-Protein
Genes (40): NUCLEOLIN ZMYM1 HNRNPH1 NT5C1B LACTB RPL13A RPL15 RPS17 ILF2 SNRNP200 CDC5L H1-1 BCAS2 RPL26 LPIN1 HNRNPA0 PRPF8 EFTUD2 RPL21 RPS23 CCT3 SMU1 PEX13 RPS24 CDC40 RPL36 RPL27 PSME3 CEP85 RPL9 RPL24 STK4 RPS2 RPL7 RANBP2 PLRG1 SAV1 STEAP4 CTNNBL1 H2BC1

Column: 18_2024_5479_MOESM1_ESM.pdf-614-Protein_1
Genes (44): SRPK1 SLC25A4 RPL36A TRA2A ODF1 ERC1 SNRPB CBLN4 MAGOHB RPS10 C3 MRTO4 SRSF10 SF3A1 PSME3IP1 CWC15 TOMM20 SF3B1 SRSF7 RBBP6 KPNB1 SRPK2 PNN SNU13 MPC2 NOP58 PRP4K RBM22 SETD2 SNW1 RPL35A CNBD2 EIF2S2 NMNAT1 ALDH6A1 RBM39 SRSF3 PPIL1 GINS2 RPL37A SNRPA1 LARP7 PCM1 PLBD1

Column: 18_2024_5479_MOESM1_ESM.pdf-614-Protein_2
Genes (41): SKA1 UQCRQ DAGLA TGFBR3L CALU ANKRD11 RNF151 LRRC9 AQR HSPA4L TTLL11 CCDC8 SNRPE TBL2 SRSF6 GKAP1 C4B SNRPG TEKT2 HACD3 TUSC3 CCT8 KDM3B CCDC12 RPAP1 SAP18 LRRC36 DHX30 KIF2A CSNK2B BUD31 SRP9 SF3A3 RPLP2 CBY2 USP42 FKBP6 PHF5A PRPF38A GARIN3 HADHB
